Paper: PMC10112228
Gene lists read by software from the paper's tables and supplementary files (Rummagene). Names were converted to human gene symbols, whatever the organism studied; row order is not kept.

Column: iai.00296-22-s0005.xlsx-ratio_data-Table-S5a_The_NanoString-based_gene_expression_analysis_in_A549_in_the_presence_of_D39-wt_D39ΔStkP_D39ΔPhpP_D39ΔMapZ
Genes (255): AGER, ALOX12, ALOX15, ALOX5, AREG, ARG1, ATF2, BCL2L1, BCL6, BIRC2, BORCS8-MEF2B, C1QA, C1QB, C1R, C1S, C2, C3, C3AR1, C4A, C5, C6, C7, C8A, C8B, C9, CCL11, CCL13, CCL16, CCL17, CCL19, CCL2, CCL20, CCL21, CCL22, CCL23, CCL24, CCL3, CCL4, CCL5, CCL7, CCL8, CCR1, CCR2, CCR3, CCR4, CCR7, CD163, CD4, CD40, CD40LG, CD55, CD86, CDC42, CEBPB, CFB, CFD, CFL1, CLTC, CREB1, CRP, CSF1, CSF2, CSF3, CXCL1, CXCL10, CXCL2, CXCL3, CXCL5, CXCL6, CXCL8, CXCL9, CXCR1, CXCR2, CXCR4, CYSLTR1, CYSLTR2, DAXX, DDIT3, DEFA1, ELK1, FASLG, FLT1, FOS, FXYD2, GAPDH, GNAQ, GNAS, GNB1, GNGT1, GRB2, GUSB, HDAC4, HIF1A, HLA-DRA, HLA-DRB1, HMGB1, HMGB2, HMGN1, HPRT1, HRAS, HSH2D, HSPB1, HSPB2, IFI44, IFIT1, IFIT2, IFIT3, IFNA1, IFNB1, IFNG, IL10, IL10RB, IL11, IL12A, IL12B, IL13, IL15, IL17A, IL18, IL18RAP, IL1A, IL1B, IL1R1, IL1RAP, IL1RN, IL2, IL21, IL22, IL22RA2, IL23A, IL23R, IL3, IL4, IL5, IL6, IL6R, IL7, IL9, IRF1, IRF3, IRF5, IRF7, ITGB2, JUN, KEAP1, KNG1, LIMK1, LTA, LTB, LTB4R, LTB4R2, LY96, MAFF, MAFG, MAFK, MAP2K1, MAP2K4, MAP2K6, MAP3K1, MAP3K5, MAP3K7, MAP3K9, MAPK1, MAPK14, MAPK3, MAPK8, MAPKAPK2, MAPKAPK5, MASP1, MASP2, MAX, MBL2, MEF2A, MEF2C, MEF2D, MKNK1, MMP3, MMP9, MRC1, MX1, MX2, MYC, MYD88, MYL2, NFATC3, NFE2L2, NFKB1, NLRP3, NOD1, NOD2, NOS2, NOX1, NR3C1, OAS2, OASL, OXER1, PDGFA, PGK1, PIK3C2G, PLA2G4A, PLCB1, PPP1R12B, PRKCA, PRKCB, PTGDR2, PTGER1, PTGER2, PTGER3, PTGER4, PTGFR, PTGIR, PTGS1, PTGS2, PTK2, RAC1, RAF1, RAPGEF2, RELA, RELB, RHOA, RIPK1, RIPK2, ROCK2, RPS6KA5, SHC1, SMAD7, STAT1, STAT2, STAT3, TBXA2R, TCF4, TGFB1, TGFB2, TGFB3, TGFBR1, TLR1, TLR2, TLR3, TLR4, TLR5, TLR6, TLR7, TLR8, TLR9, TNF, TNFAIP3, TNFSF14, TOLLIP, TRADD, TRAF2, TREM2, TSLP, TUBB, TWIST2, TYROBP

Column: iai.00296-22-s0005.xlsx-Sheet1-Table-S5b_The_list_of_differentially_expressed_inflammatory_genes_in_A549_cells_co-cultured_with_D39ΔStkP_and_D39ΔPhpP_mutant_strains
Genes (48): AREG, CCL2, CCL20, CEBPB, CFB, CFD, CFL1, CXCL1, CXCL2, CXCL3, CXCL8, FOS, FXYD2, GNAQ, GNAS, HDAC4, HMGB2, HMGN1, HPRT1, IL11, IL1A, IL6, JUN, LIMK1, MAFF, MAFK, MAP2K4, MAP2K6, MAPK1, MAPK14, MYC, NFE2L2, NFKB1, NOD1, NOS2, NR3C1, PGK1, PLA2G4A, PTGS2, RAC1, ROCK2, SMAD7, STAT1, TLR3, TNFAIP3, TOLLIP, TRAF2, TUBB
